Paper: PMC8674534
Gene lists read by software from the paper's tables and supplementary files (Rummagene). Names were converted to human gene symbols, whatever the organism studied; row order is not kept.

Column: Data_Sheet_5.CSV--node1
Caption: envelope and pathways in cancer. The interaction threshold was set to 0.7 (Figure 4A, **Supplementary Table 5**)  Click here for additional data file
Genes (58): HSPB7 THSD7B CCL19 SLC5A7 ABCC9 SYNPO2 PLIN1 HAND2 CIDEA MYH11 SMYD1 PCSK1 SYT4 COL14A1 MYLK GLP2R PLN COL8A1 NGFR MEOX2 ADH1B GCG NKX2-2 TAC1 FLNC EPHA7 VIP CASQ2 CHRM2 TACR2 CILP LDB3 CARTPT NALCN AGTR2 DPYSL5 ADRB3 OGN IGF1 LMOD1 DES FABP4 GAS1 SLC18A3 KERA VIPR2 PTGFR KCNMA1 GNAO1 PRELP PTCH2 C7 MYOC GRIA1 PENK CNN1 ACTG2 PLIN4

Column: Data_Sheet_5.CSV--node2
Caption: envelope and pathways in cancer. The interaction threshold was set to 0.7 (Figure 4A, **Supplementary Table 5**)  Click here for additional data file
Genes (55): HSPB6 SFRP4 PLN BOC ACTG2 HTR2A AGTR2 PENK IGF1 ADIPOQ CYP1B1 OMD VIP ADRB3 STMN2 LMOD1 PI16 COL19A1 ADCYAP1 SYNM MYOCD CASQ2 SMYD1 ABCA9 TACR2 CIDEA ATP1A2 COL14A1 PTGFR NPY5R ADAMTS16 KCNA1 SLC18A3 DES PLIN1 ADGRB3 CHRDL1 DPP6 MYH11 CHRM2 PRELP KCNMA1 KERA TAC1 AOX1 MYLK PLIN4 PTCH2 GLP2R NRXN3 GCG LDB3 ACTN2 SLIT2 FLNC

Column: Data_Sheet_4.CSV--node1
Caption: **Supplementary Table 5**  Click here for additional data file
Genes (42): HSPB7 LMOD1 PRELP VIP GRIA1 TAC1 MYH11 PCSK1 COL8A1 CCL19 GLP2R CHRM2 PLN CNN1 OGN THSD7B SLC18A3 GAS1 DES CASQ2 NGFR PLIN1 LDB3 MYLK KERA MYOC PENK SLC5A7 PTCH2 COL14A1 ADH1B FABP4 VIPR2 TACR2 IGF1 PTGFR FLNC AGTR2 ADRB3 GCG CILP NALCN

Column: Data_Sheet_4.CSV--node2
Caption: **Supplementary Table 5**  Click here for additional data file
Genes (38): PTGFR HTR2A LMOD1 ADAMTS16 ACTN2 SLC18A3 PLIN1 CHRM2 PENK PLIN4 ADCYAP1 BOC COL14A1 ADIPOQ ACTG2 TAC1 NPY5R ATP1A2 ADRB3 AOX1 GCG GLP2R AGTR2 MYH11 TACR2 OMD LDB3 CYP1B1 KERA COL19A1 IGF1 MYOCD VIP CIDEA PTCH2 PRELP CHRDL1 FLNC

Column: Table_1.XLSX-Sheet1-gene_id; Table_1.XLSX-Sheet1-gene_name
Caption: for the DEGs. Among them, 177 were upregulated, and 79 were downregulated (Figure 1E, **Supplementary Table 1**)  Click here for additional data file
Genes (206): SPRR2B S100A7A ECRG4 ABCA9 SERTM2 SCRG1 MAGEC2 SPRR2A IL17C SCGB1A1 KRT24 ADCYAP1 DPYSL5 CARTPT DYNAP RHCG TRARG1 SPRR2D MORN5 PTCH2 HTR2A MYLK COL19A1 COL8A1 PDZRN4 PRELP KRT78 FHL1 HAND2 COL14A1 PLIN4 KRT14 CNN1 GNAO1 LMOD1 TACR2 HSPB7 MAGEA4 FAT3 EPHA7 PRSS1 CCDC80 CHRNA3 SFRP1 TMPRSS11E GAS1 VCX3A TCF23 ADRB3 VIPR2 SYNPO2 FLNC KRT5 GCG KRT4 AOX1 ATP1A2 ACTN2 PODN ASB5 THSD7B PENK RTL3 CILP GLP2R REG3G SFRP4 MGP COX7B2 PTGFR MYOC GDF10 FLRT2 IGF1 TMPRSS11A KCNA1 ACTL8 NRK PLIN1 ACTG2 SPRR2F ABCC9 INMT CLCA4 TMPRSS11F CASQ2 HSPB6 C7 PAGE1 CALML3 STMN2 SERPINB13 CDO1 PAGE2B GDF6 TMPRSS11B CLCA2 PLN A2ML1 SERPINB3 PI16 ITGBL1 PCSK1 C8orf88 SAGE1 S100A2 SHISA3 SERPINB11 SBSN BOC SHISAL1 CRNN TAFA4 MUC15 CCL19 DES ADH1B KRT6A GABRA5 KRT13 TAC1 AGTR2 TGM3 FTHL17 PRG4 KERA VIP ZNF750 NALCN IL36A ANGPTL1 C1QTNF7 SMYD1 CYP1B1 CNKSR2 NIBAN3 PTGIS MEOX2 KLHL4 SYNM LDB3 ADIPOQ ADGRB3 NOTUM S100A7 PCDH10 CPA1 SP9 CHRM2 ADAMTS16 FGA PCDH11Y CTRB1 NEUROD4 CRCT1 RSPO1 SPRR3 MYH11 MUC21 MYOCD SLC5A7 NGFR SPRR2E PLA2G1B IGFN1 DCX OGN GRIA1 NPY5R PRUNE2 KCNMA1 NRXN3 LCE3E SFRP2 FGB TMPRSS11D SYT4 FAM180B OMD CLDN17 ITIH2 SCN7A CPA2 CIDEA KRT6C FCRL1 DPP6 CHRDL1 SCGB3A1 XAGE5 KRTDAP NKX2-2 FGG THBS4 SLIT2 KIAA0408 CADM3 CTRB2 IVL KRTAP3-1 LMO1 SVEP1 FABP4 SLC18A3 CALML5 FNDC1
